Gene lists read by software from the paper's tables and supplementary files (Rummagene). Names were converted to human gene symbols, whatever the organism studied; row order is not kept.

Genes (5): ABCB1, ABCG2, SLC22A1, SLC22A2, SLC22A6
Column: DialoguesClinNeurosci-8-311.nxml--Symbol
Caption: Examples of genetic polymorphisms in human drug transporters. ABC, adenosine triphosphate-binding cassette; MDR, multi-drug resitance; BCRP, breast cancer resistance protein; SLC, solute-linked carriers; OATP, organic anion transporting peptide; OAT, organic ion transporter; OCT, organic cation transporter; CNS, central nervous systemABCB1ABCG2SCL21A3SLC22A6SLC22A1SLC22A2

Paper: PMC3181821
